Gene lists read by software from the paper's tables and supplementary files (Rummagene). Names were converted to human gene symbols, whatever the organism studied; row order is not kept.

Genes (5): CCL2, CXCL1, IL18, IL6, MPO
Column: qiae078_supplementary_data.pdf-0-Gene

Paper: PMC11444260
